Gene lists read by software from the paper's tables and supplementary files (Rummagene). Names were converted to human gene symbols, whatever the organism studied; row order is not kept.

Genes (13): USP1, USP30, USP47, USP21, USP9X, USP11, USP2, USP8, PSMD14, USP4, USP13, USP22, USP42
Column: v1.xml-Table_1-DUBs

Genes (6): USP30, USP8, UCHL3, UCHL1, USP1, USP7
Column: v1.xml-Table_2-DUBs

Paper: PMC5565705
